Paper: PMC1198235
Source: Rummagene, which extracts columns of genes from supplementary tables. Genes are given as human symbols even where the study used another organism, and not in the table's order.

Column: 1475-2867-5-28.nxml--Genes_1
Caption: with some of its transcriptional target genes in response to different chemical treatments (table **1**)  Genes and their accession number in GenbankGroup 4CDC25CCENPfNEK2BUB1BUB1BTTKGroup 5CDC34CDC45LMCM2MCM6MCM7MCM8Group 6CYP11ACYP1A1CYP1B1CYP24CYP2A7CYP2B6CYP4B1CYP51
Genes (19): CYP24A1, CYP1B1, CYP4B1, TTK, MCM6, CDC45, NEK2, CYP51A1, MCM2, CDC25C, MCM7, CYP2B6, CDC34, CYP11A1, BUB1B, BUB1, CYP2A7, CYP1A1, MCM8
